Paper: PMC5356812
Gene lists read by software from the paper's tables and supplementary files (Rummagene). Names were converted to human gene symbols, whatever the organism studied; row order is not kept.

Column: oncotarget-08-2423.nxml--Unnamed_0
Caption: correlated with aggressiveness in early breast cancer, we analyzed fresh tumor tissue samples from 3**1**  Median gene expression values of EMT-related genes and median ratio value ESRP1/RBFOX2 and ESRP2/RBFOX2 in early breast cancer tissueAssaySNAI1SNAI2TWIST1TWIST2ZEB1ZEB2CDH1EPCAMCDH2VIMFN1ESRP1ESRP2RBFOX2FGFR2IIIbFGFR2IIIcENAH11aENAHdV6Ratio ESRP1_RBFOX2Ratio ESRP2_RBFOX2
Genes (14): ESRP2, TWIST2, ZEB1, RBFOX2, SNAI1, ESRP1, TWIST1, ZEB2, VIM, CDH2, EPCAM, SNAI2, FN1, CDH1

Column: oncotarget-08-2423-s002.docx-0-TaqMan_assays
Caption: gene expression analysis of epithelial and mesenchymal genes, EMT-TFs, EMT-related splicing factors and products (**Supplementary Table S1**)
Genes (16): ZEB1, TWIST2, ESRP1, FN1, VIM, CDH2, ESRP2, RBFOX2, EPCAM, TWIST1, CDH1, SNAI1, SNAI2, GAPDH, ZEB2, HPRT1
